Gene lists read by software from the paper's tables and supplementary files (Rummagene). Names were converted to human gene symbols, whatever the organism studied; row order is not kept.

Genes (468): CFAP96 HS3ST5 H2AC6 SAG MT1E CCDC170 DBF4B GDF7 SPMIP6 NPY LRRTM3 DRP2 SYT16 B3GALT2 RIT2 ELMOD1 CXCL14 LMO1 DOCK8 NR2F1 ZNF717 SKOR2 ACTL8 CFAP90 SLC4A5 HABP2 DNAAF4 PTGER2 SLC6A5 SGMS2 ARHGAP20 ROPN1L SYT6 SLFN11 RSPO2 ADAM11 PRSS35 LOC101927345 MRS2 ARL14 WSCD2 FAM162B DTHD1 LDLRAD4 PRR29 PTPRR KIF26B RIBC2 CA10 SAMD9 ENTREP2 CD36 TTR RND1 POU4F2 PWWP3B CDH17 UNC13C PLCD4 DCDC2 LHX1 SSTR1 KCNH1 SPAG17 DNAH10 NWD2 GFAP RAMP2 DNAH11 SI FGL2 PSMG3 LMX1A TM4SF1 PTPRB CIMIP5 HOXB2 LMTK1 ESRRG NWD1 ANKUB1 RGS1 CNTN5 RAB40A ST6GAL2 VWC2L TAFA4 EXO5 PIPOX ADGB SERPINA1 POU3F4 CYP24A1 PNOC FAM107A CFAP58 PLA2G2A ROBO2 TRPA1 WDR72 SELL PROCR VWA3B SLC12A1 HLA-F SPAG6 SLC17A8 RFX4 FAM216B TUBG2 LRRC3B CORIN NR2F2 MYO3B PAX8 TRPC3 GSTA3 ODAD2 CFAP65 PMP2 CLUH FLACC1 FHAD1 TRIM67 STMND1 PABPC4L ANO3 PRSS12 OLFM3 PLEKHH3 VGLL3 ZNF280D WDR49 DLEC1 GATM TRPC7 RPRM RAB38 CISD3 PRKCB LCA5L PMP22 CYP1A1 FGG EPHB6 SLC39A12 CPM ENO4 C8orf34 SALL3 GRM5 DYNLRB2 GAL FAM78B CPNE8 LIX1 HLA-A ADAP2 TFAP2A KCNJ2 HOXB8 CDC20B BEX5 WNT3 SAMD9L SLC47A1 F5 SLC35F1 ADAMTS16 HOXB6 PRND GMNC ADAMTSL1 ADAMTS3 PRKCE SULF1 ODAD4 NGFR LMX1B ECEL1 C6orf118 CIMIP1 CPB1 SPATA18 FZD10 RGCC NXPH2 HOXB5 CDHR3 PEX16 CCL18 FEZF1 CFAP251 PLPPR5 GLUD2 EDNRB ZFHX3 INPP5D SLC24A4 FBLN5 DRC3 BCAN SAGE1 TAP1 PSMB9 RNF212 DYNLT5 SLC13A4 ANKRD66 ERICH3 TFPI2 CFAP47 PTPRQ POU6F2 HOXB3 KIT RSPH4A SPAG8 LRRC34 WNT8B STOML3 ABCD2 CD226 DIO1 NLRC5 CYGB ZNF285 C1S ASPSCR1 TMPRSS15 STEAP3 PKHD1L1 DNAH9 ADGRG6 KIF19 CFAP161 CEACAM19 MUC13 CLIC6 KCNMB2 MAP3K14 FGB CACNB1 EFCAB10 GAD1 DAG1 SEZ6 IGFBP1 SNTN TCEAL2 RBFOX1 LRRC46 MAF ARMC3 KCND2 PCDHGB7 OMG DRC7 H2BC21 SLC10A2 KDR RUNX1T1 KCNH5 KCNJ13 CXCL6 TOX CFAP221 CTSD HHLA2 HCN1 CFAP276 CPA4 SLC26A3 AFP IRX5 ZNF681 RND3 GABRB2 MYZAP LRP1B CFAP100 PMEPA1 SLC4A4 ZNF474 DNAI3 C11orf87 LRRC36 LRRC7 PIRT BCO2 VWA3A DRAM1 ZBBX CFAP126 GASK1B GAD2 LBX1 GRID2 HOATZ HMSD KCNE2 CIBAR2 DNAJB13 DNAAF6 CARTPT RPE65 SLC7A14 RAB20 RASGRF2 TPPP3 CCDC39 TEKT1 KCNA1 ZNF233 NEK5 ACSL5 HTR2C BAIAP2 CT45A10 RTL9 IFITM10 GABBR2 CYP19A1 FAM81A ZNF430 B2M TTC29 H4C9 ZMYND10 IGSF10 TMEM132B SMIM5 EFHC2 MCTP1 CHMP2B UGT2B11 SKAP1 POU3F2 MEIOC POU2F2 FAM181B IL5RA AK8 DOCK10 TFAP2B CDX2 GRIK2 UBASH3B CA2 PTN SLC6A1 INHBB DYDC2 TLL2 TRPM3 FOXJ1 TENM1 ANO4 HOXB7 GBP1 RILPL2 CRHBP HMOX1 RASL11A PAX2 MLIP TEX26 CFAP299 VSTM2L GLRA2 RAB3C SCN1A SV2C B3GLCT C7orf57 CCDC81 LAMP5 ATP2B3 NTRK2 KIF26A MAP3K19 PHACTR3 CHST1 GRIN2B GNAT3 FRMPD4 SKOR1 KCNJ3 ATP1B2 CABCOCO1 IL13RA2 GLRA3 GJA1 NMS ZNF432 SFRP4 KIAA2012 AQP11 CFAP52 NPTX1 PLSCR4 SIAH3 FBF1 MEP1A SLC1A3 LYPD1 CFAP144 NTRK3 PPP1R42 SYT4 CIMIP2B ERMN AK7 EPHA6 FGA AKAP14 HOXB9 DNAAF1 ENTPD3 CDH23 SOX14 NR4A2 PPP1R1B PMCH ATP1A2 CFAP45 DAW1 AGR2 IGFBP7 NOS2 S100B RSPH1 FAM81B VSIG1 KCTD4 CMTM8 LRRC23 TMEM229B ROS1 MAFA GPC5 NRSN1 ZIC2 BMPER SPOCK3 FBLN7 ITGB3 UBALD2 SLC8A2 H2BC26 BNC1 DNAH2 CMKLR2 LANCL3 COLEC10 CFAP46 GABRA1 NUP62CL SLC32A1 PTPRC CFAP77 AFMID IFI35 GPR22 GMPR MORN5 KCNK12 CDR2L
Column: mmc2.xlsx-Upregulated-Symbol

Genes (1041): MYBBP1A SAMD9L CHMP6 RPS6KB2 VPS25 RCAN1 RIT2 IRAK1 SCG2 MAPK8IP3 NFE2L1 CYC1 ASPSCR1 ALG12 LOXL1 ICAM1 GPR119 PHLDA1 THOC6 PMM1 LCA5L ADCY1 RUNX1T1 HEPACAM2 MAP7D1 ABHD15 HCFC1R1 PDK4 SLC27A4 APOA2 NR2E1 GMNC GRIK3 ADAMTSL1 ARHGAP20 SPATA20 SLC25A42 NPY STOML1 PCBP4 ANAPC11 MLST8 CACNG7 CES4A SARM1 DNAJB2 ARL16 HPCAL1 ADAMTS3 SLC9A5 SLC35F3 SIRT4 TIMM22 C9orf43 FTSJ3 ESYT1 IFI27L1 CARD19 VSTM2L IFI27 NLRC5 HLA-C PALM CDK5 ARL2 CNIH2 PYCR1 KCNH6 BCAN ARMC7 RPTOR RETREG3 CXCL10 SLC4A2 CFAP53 ACAP3 CD2BP2 GDAP1L1 MAPK12 MYO18A SLC16A6 GPR108 POU4F1 FNDC9 CHRNB2 CENPX ERICH3 TSSC4 GRPR FXR2 USH2A NXPH1 ORMDL3 TTR SLC26A6 EPHB6 SF3B5 TMEM208 TARBP2 SLX4 CYB5D2 GLP1R PI15 COA3 CFAP47 CYBC1 MLX RSPH1 SV2C TEX26 CDC20B DRC3 GALNT17 TNRC6C PEX10 PRKCB RAMP2 TACO1 BNC1 DAG1 ALDH3A2 TEKT1 ENHO CLIP2 CRYBA2 BRSK2 DYDC2 NR4A2 SLC38A10 PANX3 DNAH11 FZR1 MT1E NPTX1 PBXIP1 CDR2L REXO4 IL4R BTC TSEN54 MAP4K2 CIMIP2B NPAS2 DYNLT5 TMUB2 G6PC3 PMVK TAP2 CCDC39 SLC25A19 MASP1 ZFTRAF1 ULBP3 VWA3B NPFFR2 TBKBP1 KRT20 FBXO2 NLE1 CDHR3 EPOP SLC43A2 FBXO44 HOXB2 PCDHGA11 SCRT2 SLC22A17 GLIPR1 REEP2 CFAP45 SERPINE2 GRINA STX1A PLPPR3 PAFAH1B3 CDC34 STX4 DTHD1 SH3GLB2 IFI27L2 SPRED3 PCYT1B GPNMB DIO2 MAPK11 TSNAXIP1 IL17RB TECPR1 HOXB6 SAMD14 LGI1 ROBO2 RARRES2 HOXB7 SYNGR2 PSMB8 TANGO2 IFITM10 CLTB L3HYPDH RET TRPV1 SLC7A1 RNF157 PTHLH ARSG LMX1B KIF21B WRAP73 DNAI7 IFRD2 SRM COTL1 SLC8A2 DCDC2 ASS1 DAGLB CLIC6 LRRC23 DKK2 GPS1 ZNF789 ABCD2 RAB36 OPRM1 DDN LRRC10B PSEN2 FTL WDR49 GRN C2orf80 SLC2A8 LRP1B PLEKHM1 SLC47A2 CDKN1A MAFG B2M SSR4 ATG4D DDIT4L ZNF285 RAI1 PPP1R16B DAPK3 TTLL6 NRSN2 GUCA1A KRT75 RPP25 LSM10 APC2 GMPR VAMP1 ASCL1 TMEM233 NOS2 KCTD17 ARHGDIA ITGA7 SAMD9 AIM2 TBC1D16 ZNF517 SPACA9 JHY SLC6A5 PKD2L1 TFAP2B DNAH5 SELENOW CHST1 PLEKHH3 IL13RA2 CCDC97 ETV4 SLC25A1 CFAP77 PAX5 NR0B1 KLC2 GBP1 GLUD2 ISM2 PHACTR3 ROGDI SMOC1 DNAH9 SLC17A8 ZNF324B TWNK CFAP96 PTGES RASGRF2 ULBP1 NDUFA3 PSMG3 RNF40 PSMB9 SLC27A2 SLC6A8 MAP3K14 C5orf58 GLRA2 SOX1 AP5Z1 MRPL27 PCDHGB7 DUSP26 DALRD3 BAAT LGALS3BP CYP19A1 SEC14L2 TMEM94 COL8A1 SELENOM TIMP2 RGS22 BCL7C CDKN2B COQ8B CDO1 TMEM132A SLC18A1 STUB1 STMND1 CWC25 BMPER NOTCH4 CXCL6 FGF1 MEPCE MAB21L2 NME9 PTX3 CCDC170 HOXB9 GALNT15 CHLSN RSPH4A CHST3 MORN5 ABCF3 OLFM3 PSMD3 MYOF WSCD1 FLNC RPRM WDR81 ATXN7L3 ATP2B3 PDK2 SLC66A1 RYR1 TFPI2 TNIP2 IFITM1 NMT1 CACNB1 HOXB4 NTMT1 TCEA2 SMG8 LLGL1 KCNA1 ADAP2 YIF1B ZMYND10 CLPTM1 GAA BBLN SUSD5 OPRD1 GRIA4 FEV MAST3 CTNS TLL2 VGF PTPRC PREX1 PRRC2A PAQR4 HOXB5 DLG4 CLBA1 CFAP57 FAM216B OSBPL5 DPP9 VPS16 TRAPPC5 LBX1 HLA-DPA1 TM4SF1 CIMAP3 TSR3 CACNG6 INTS11 EVA1C SLC2A5 CHAC1 TM4SF18 SLC30A3 TAF6L MAFA CNTNAP1 RHBDD3 CCL2 PIAS4 C7orf57 ZNF681 TRPA1 SLC12A9 FER1L5 ATP6V0B ARHGEF4 AEBP1 RGCC NGEF HDC THSD1 AQP1 EFCAB5 TTYH2 PGLS PROM1 GLRA1 CA12 CCDC107 OXLD1 MRPS12 PHF21B ITGA3 PLAU HOXB3 MRAP2 SPAG6 ARL9 SPAG17 TEX2 VWA5B2 KCTD13 WFIKKN2 EME2 MEIOC C6orf118 TMEM205 DDX49 PNOC UBXN11 SLC7A5 GEM ANKUB1 HCRTR2 IFI35 ZNF853 EXOC7 NWD2 CCDC81 IRS4 QPCTL DNAI3 WBP2 SLC37A2 UBE2O PAX2 CUEDC2 CFAP300 TCTA LYZ APOL1 ITPKB PIP5K1B ABCG1 DRD2 GALNT10 CCDC24 ZNF646 SYNM STAT5A ATOH8 VNN2 EPHA6 LOC102724250 GFPT2 DIO1 GAD1 LRRC9 HTR1B LMO1 PIRT TYSND1 TUBB6 EMC9 TNC ANKRD54 SPRYD3 DEAF1 DUOXA2 FAM107A IL1R2 CYB561D1 NPAS3 CA4 UROD COL7A1 ADORA2B GTF2F1 ENO4 COL4A6 RCE1 NALF2 EMILIN2 DSCAML1 LRATD2 CIAO2B KCTD4 SLC7A8 AQP3 RNF215 SIRT7 AVIL ATP1A2 MAP3K19 NXPH4 TMEM53 DUSP23 TPST2 SALL3 CELSR3 KLHDC8B ABCC8 IL5RA MAPT ODAD4 PCP4L1 SERPINE1 ZNF521 SLC12A5 CD74 FLYWCH1 FRMPD4 PPP1R1B RSPH9 MPP2 TPPP3 DNAH1 GBP5 CHRM2 GPAA1 ZNF717 HGS TCEAL2 HLA-E HDAC5 IAPP KCNC2 TRIB3 PABPC5 WFS1 MYO3B AK8 USF1 DRP2 DENND6B USP20 CRYAB BCAR1 ARMC3 PCDHAC1 CDC42EP4 RNASEH2C JMJD4 PTGES3L PAX8 DLEC1 HLA-F OGFOD3 NETO1 TUBG2 DISP3 MMP7 GRM5 FAM81B FAM171A2 SMARCD3 SKOR2 PLD3 C3orf80 FAM181B DRC1 PSMB3 SPATA17 ROPN1L THAP3 SLC6A20 GALNT18 GRIK2 LZTR1 ESS2 CD82 LOXL4 TMEM115 GPRC5C IDO1 SCAMP3 EXO5 TUBA4A SKAP1 ELOF1 PCGF2 ALK HTR2C RRP7A AHNAK2 EPDR1 CROCC SERPINF1 HS3ST2 INHBB TENM2 FLCN PRDM16 CFAP90 CEP164 SSTR2 ELOB CCDC190 SPHK2 SST KIT PCYT2 GAD2 NEURL4 LONP1 LIPG CACNA2D2 SLC47A1 HCN3 CYP24A1 CNTNAP4 TMEM222 RFX2 TUBB3 FIBIN LAMP5 BLOC1S3 SLC2A6 CABCOCO1 DHRS2 OR51E1 CFAP61 ABCC3 STAT1 HID1 KIRREL3 SERPINF2 LIMD2 SPAG8 TMEM132E GATM KDR CCDC142 WNT7A MRPL54 NAT9 ANGPT2 DNAH7 BRMS1 FOXJ1 ODAD2 MT2A NDUFS6 NEK11 JAK3 FBLN5 AK7 CFAP126 TAP1 C1orf122 ADH4 NNMT PLP2 BAIAP2 ADAMTSL3 B3GAT3 RHOH GPD1 C6 COMMD5 ACTL8 TUBG1 MED25 B4GALT2 P3H4 NT5C DNAAF6 TMOD1 EFCAB10 GPC1 ITGB3 MICA MBD3 OSBPL7 DKK1 TMC5 OMG SKOR1 FHIT POU2F2 THSD7B TMEM39B RBFOX3 PYGB CCDC60 EFHC2 FARSA FNDC4 VAT1 DPH1 CATSPERG NUDT17 DDX51 MRPS7 TUFM ENDOV MRPL10 APOL2 TTC39A LRP5 NMS CFAP46 PLCD3 SLC6A1 SPNS2 RDH13 ADA OGFR AUTS2 PDE2A THOP1 ATG101 TEKT2 FAM20C MDGA2 B3GALT1 ZBBX SLFN5 CDC37 MKS1 PRSS2 CD40 MAP1LC3C PLA2G4C COASY MST1 CYP27A1 TMEM229B EFCAB12 HSPBP1 RBFOX1 PCDHGC4 SLC38A12 PQBP1 ZNF580 NPTXR FAM151B CORIN NEK6 TAFA4 U2AF2 CYTH1 GJA1 DNAJB13 TCF7 THBS3 S100B SLC24A4 DNAI1 FBXO31 SH2D5 CALCA PRR29 ANKS3 HLA-A SIRT2 FRMPD3 DNAH2 DAW1 ERLN ENKUR BIN1 DNAH10 RRP1 BEX5 ADGRL1 CIBAR2 TMEM145 CFAP144 CD226 CERS4 TTLL4 ALDOC CNP SYT4 CA10 CLMN RPS19BP1 IGFBP7 ZNF446 H4C16 SLC25A39 HMOX1 PSMD8 CLU ZNF474 ME3 PTPN23 CNTN6 IFIT2 KCNJ2 MAPK8IP1 SNAPC4 NR2C2AP DUS1L SYN2 NGFR PRDM8 USE1 PIP4K2B PWWP3B MAP1A GLRA3 IRF2BP1 LTBP2 B3GALT2 ALKBH4 ANKRD42 ST8SIA5 TMEM63B KRT17 DRGX NPLOC4 SAXO2 VXN HOXB8 FAM50A CPA4 KIF1A TMEM158 RARA LSAMP SLC39A3 SLC39A13 SBF1 HOATZ CCL18 SNF8 RNF25 MCTP1 STOML3 PSENEN TFAP2A SLC32A1 TBC1D13 TRIM67 QRICH2 RPE65 R3HCC1 UCP3 PHB1 STK11IP LEPR FANK1 ADCY8 KCNK3 GFAP KCTD2 EFNA3 LIMK1 FUZ RECQL5 GMIP SEZ6L2 NT5M KAT2A NKIRAS2 SULF1 CHRNA9 SLC13A4 KRABD2 ATP1A3 USP36 RUSC2 AOC2 RNF212 CDIP1 EPHX1 PPY TLCD1 NCAPH2 RELT DNAAF1 ZNF233 HPX C19orf47 CCDC137 SLC28A3 MLLT6 SQSTM1 ATP13A2 STARD3 MMP24 BTN3A1 PPP1R9B CCDC40 ABCA3 PICK1 AGT TEK QTGAL PDZD4 GLT1D1 MFSD12 KCNN1 CPT1C SERINC2 RSPO2 CFAP52 DUOX2 CFAP276 GALNS KCNMB2 HLA-B FOXA3 ADGB F5 ATP5MC1 SPOCK3 PEMT RTN2 FRMD3 TSPOAP1 CYSLTR2 KIAA0513 VWA3A CRAT NMB PDLIM3 NCDN COL11A1 KLHL29 MS4A6A ANO3 PATL2 PCDHA5 ISL1 SUN2 LRRC46 KCNE2 SLC12A7 CFAP161 BAMBI SLC4A5 DGAT1 LRTOMT KLHL1 KLHL26 ADAM11 SURF2 DCXR NACC2 ADRM1 ADISSP PCNX3 SPOUT1 EVA1A KCNH1 CXXC1 XAB2 KLHL35 CXCL14 PRPH RRP12 TEX14 SNX11 CFAP95 ST6GAL2 CFAP100 CMKLR2 CLUH MIEN1 ANKRD66 FADS2 SMPD2 DYNLRB2 FHAD1 YIF1A WDR91 MAK GSTA3 POU4F2 MTMR4 TSHR FLOT2 SEZ6 XDH PRND RTP1 TEX264 C6orf52 SPINDOC LRRC34 CFAP251 ECEL1 ERCC2 EFTUD2 H2AC25 SLC27A3 POU3F4 LYPD1 PIPOX ZNF430 RNF31 IDH3G BBOX1 WDR83 TAGLN TTC29 BCO1 ZNF114 CRYGS ZDHHC22 SAT2 RUVBL2 PMP2 NAGLU
Column: mmc3.xlsx-Upregulated-Symbol

Paper: PMC12985384
